Paper: PMC12153551
Source: Rummagene, which extracts columns of genes from supplementary tables. Genes are given as human symbols even where the study used another organism, and not in the table's order.

Column: animals-15-01603.nxml-Table_1-Gene
Genes (5): G6PC1, FOXO1, PCK2, FBP1, PCK1
